Paper: PMC6397503
Source: Rummagene, which extracts columns of genes from supplementary tables. Genes are given as human symbols even where the study used another organism, and not in the table's order.

Column: 40104_2019_316_MOESM1_ESM.xlsx-Sheet1-Primers_for_bisulfite_sequencing_PCR; 40104_2019_316_MOESM6_ESM.xlsx-Sheet1-qPCR_and_MeDIP-seq_results
Caption: bisulfite sequencing PCR (BSP) primers for five DMGs, including the branched-chain keto acid dehydrogenase E**1**  Primers for bisulfite sequencing PCR. (XLSX 11 kb)
Genes (5): BCKDHB, EPHX2, GOT2, RXRG, UBD

Column: 40104_2019_316_MOESM5_ESM.xlsx-TH_vs_YH-Unnamed_12
Caption: 1286 DMRs, respectively, which revealed the effects of hypoxia on DNA methylation (Additional file **5**)  DMRs and DMGs in the four groups of pigs. (XLSX 3191 kb)
Genes (337): ABCD3, ABCG2, ACACA, ACACB, ACSL1, ACTN1, ADAMTS20, ADGRF1, ADI1, ADPRH, ADRA2B, AHCY, AKAP3, AKR1B1, AKT3, ALAS1, ALG9, ANGPT2, ANGPTL2, ANXA9, AP2M1, AP3S2, APP, ARMC7, ARPC1B, ASB6, ASH2L, ATG10, ATG2B, ATG7, ATG9A, ATM, ATP2B1, ATP5F1E, ATP6V1H, ATP9A, AURKA, AUTS2, BCAS1, BCAS4, BCKDHB, BLM, BMAL1, BMP6, BMPR1B, BTBD9, CAMK1D, CAPZB, CASP10, CASS4, CAT, CC2D1A, CD247, CD38, CD58, CDC25C, CDH13, CDK10, CDS1, CHUK, CIBAR2, CLMN, COMT, COPS4, COX10, CPEB2, CPQ, CPT1A, CRAT, CRYZL1, CTH, CYBRD1, CYP24A1, CYP7A1, CYRIB, DCP1A, DCT, DDC, DESI2, DGKA, DHCR24, DHX58, DIS3L2, DKK3, DLGAP2, DLST, DMBT1, DNAJC6, DNTTIP2, DOK5, DPYD, DRAM1, ECI2, EEF1E1, EGR2, EIF4E2, EIPR1, ELF5, ENG, EPAS1, EPHX2, ERG, F2R, F3, FADD, FCN2, FFAR4, FGFR2, FIBP, FKBP10, FNTB, FOLH1, FOXN3, FOXO1, FOXRED2, FTO, FUT8, GAL, GALM, GALNT16, GBP1, GCSAM, GFAP, GLP2R, GNAQ, GOT2, GPHN, GPR39, GRB10, GRB2, GSTA1, GSTA4, GUCY1A1, HADH, HADHA, HECW2, HK2, HPSE, HSD17B13, HTR2A, IFRD1, IGF1R, IGF2R, IL12RB1, IL6R, INPP4A, INPPL1, ITGAL, ITIH1, ITIH2, ITM2B, KCNB1, KCNIP1, KCNMA1, KCNN3, KDM1A, KIT, KITLG, KLF17, LACTB2, LAYN, LDLR, LEP, LHPP, LIPC, LRP8, LSAMP, MACROH2A1, MAL2, MAOB, MAP2K1, ME3, MED27, MGAT4C, MKI67, MLH1, MLN, MMGT1, MOGAT2, MRC1, MRPS11, MRPS35, MTRF1, MTX2, MYH1, MYOC, MYRIP, NANS, NCOA1, NCOA3, NDP, NDUFA6, NFATC2, NIT2, NLRX1, NME2, NPC1, NPC2, NPY, NR2F2, NR5A2, NR6A1, OAS2, OCA2, OLFML2A, OXSR1, PAMR1, PARVG, PCCB, PCK2, PDSS2, PEDS1, PFDN4, PGR, PHEX, PIK3C3, PIP4K2A, PITPNC1, PLAAT3, PLEKHD1, PLG, PLPPR5, PMCH, PNLIPRP2, PNPLA4, POGK, PPARG, PPP1CB, PPP2R2B, PPP2R5A, PPP3CA, PPP6C, PPT2, PRDX3, PRKAR2A, PRKG1, PRKN, PRR5, PRRG4, PSAP, PSMB7, PTPN1, PYURF, PYY, RAB22A, RAB5C, RAG1, RARS1, RCSD1, RFC3, RPA2, RPIA, RPS20, RPS4X, RTF2, RXRG, SARDH, SAT2, SCAMP3, SCARB1, SCARB2, SCCPDH, SCTR, SDCBP2, SDHB, SELENOI, SERPINB10, SERPINE2, SFRP2, SFRP5, SGCB, SH3BGR, SLC10A7, SLC1A1, SLC1A3, SLC23A2, SLC25A24, SLC35A3, SLC7A9, SLC9A2, SLC9D1, SLCO2A1, SMAD2, SMCP, SMYD2, SMYD3, SNU13, SOCS5, SPAST, SPATA17, SPATA7, SPATS2L, SPIN1, SRSF4, ST3GAL3, STAT2, STAT5B, STIM1, STK26, STXBP6, SUCLG1, SULT1E1, TBCB, TBX4, TCEA1, TCP1, TGFBR3, TIGD4, TKT, TLR3, TMEM171, TMEM61, TNFAIP8, TNFRSF1A, TNFSF10, TPST1, TSPAN12, TXNRD1, UBAP1, UBD, UBE2V1, UCP3, UNC5B, UROS, USP19, VDR, VRK1, WASF2, WDFY1, WFDC1, WIPF2, WIPI1, WIPI2, WNT4, ZC3HAV1, ZNHIT6, ZPBP

Column: 40104_2019_316_MOESM5_ESM.xlsx-TL_vs_YL-Unnamed_12
Caption: 1286 DMRs, respectively, which revealed the effects of hypoxia on DNA methylation (Additional file **5**)  DMRs and DMGs in the four groups of pigs. (XLSX 3191 kb)
Genes (550): AASS, ABCD3, ABCG2, ACE2, ACLY, ACO2, ACOX1, ACSL1, ACSL3, ACSS2, ACTR2, ADAMTS20, ADAP1, ADAP2, ADH5, ADIG, ADIPOQ, ADRB3, ADSS2, AFAP1, AGO3, AGO4, AGPAT4, AIMP1, AKAP3, AKR1B1, ALG9, AMBP, ANGPT2, ANGPTL2, ANGPTL4, ANKHD1, ANXA9, APOA4, APP, AQP7, ARAF, ARHGAP8, ARHGEF2, ARMC7, ARPC3, ASB11, ASB6, ASB9, ASCC1, ASNS, ATF6B, ATG10, ATG16L1, ATM, ATP1A2, ATP1A3, ATP2B1, AURKA, AUTS2, AXL, BAZ1A, BCAS1, BCKDHB, BEX3, BFAR, BMP5, BMP6, BMP7, BMPR1A, BMPR1B, BOLA1, BRCC3, BTBD9, BZW1, C8B, CAMK1D, CAMK1G, CAPN1, CAPNS1, CASP1, CASP10, CASP3, CBR3, CCL20, CD180, CD38, CD40LG, CD58, CD82, CDA, CDC23, CDH11, CDH13, CDK1, CDS1, CDS2, CELA1, CERS4, CHAT, CHCHD3, CHIA, CHMP1A, CHUK, CIDEA, CLCA1, CLIC5, CLMN, COPS3, COPS4, CPEB2, CPPED1, CPQ, CRABP1, CRAT, CRHR2, CRISP2, CRLF3, CRYBB1, CSTF1, CTH, CTSB, CTSH, CXCL14, CYB5A, CYB5B, CYBRD1, CYP24A1, CYP39A1, CYRIB, DAB1, DAPK2, DBF4, DCAF8, DCLRE1C, DCSTAMP, DDC, DESI2, DHCR24, DHDDS, DHRS4, DHX58, DIABLO, DIAPH1, DIS3L2, DKC1, DKK3, DLGAP2, DMBT1, DNAAF11, DPP4, DPYD, DTNBP1, EBP, ECI2, EDNRB, EIF1AX, ELF5, ENG, ENOPH1, ENTPD1, EPAS1, EPHX1, ERG, ERO1A, ESD, ESR1, EXTL2, EZH1, F3, F8, F9, FADS2, FAM131A, FBN1, FBXL4, FBXO7, FCGRT, FDXR, FGFR2, FIG4, FLOT1, FNTB, FOLH1, FOXN3, FOXO1, FOXP3, FOXRED2, FRRS1L, FTO, FTSJ1, FUBP3, FUT8, FXYD3, GABBR1, GAD2, GALC, GALNT16, GAST, GBP2, GDF11, GDI2, GET1, GFAP, GHITM, GHR, GLP1R, GLUL, GNPAT, GPR39, GPR75, GRB10, GRPEL2, GSTA2, GTF2E2, GUCY2C, GYS1, HABP2, HADH, HADHA, HAMP, HAUS1, HCRTR2, HDAC3, HECW2, HK1, HK2, HMGCS2, HP, HPCAL4, HRH4, HSD3B1, HTR2A, HTRA3, IDH3B, IFITM2, IFRD1, IGF1R, IGF2R, IGFBP1, IKBKG, IL10, IL13RA1, IL27RA, INSIG1, IPO5, IRF3, IRGC, ITGAL, ITGB1, ITGB3, ITIH2, ITIH3, ITM2B, JAK2, JPT1, JUP, KAT5, KCNB1, KCNIP1, KCNJ5, KCNK13, KCNMA1, KCNN3, KCNN4, KCNS3, KIT, KITLG, KLF12, KLF17, KLF9, LAMP2, LARP7, LBP, LEFTY2, LEP, LGALS13, LGALS7, LHB, LHPP, LIPA, LIPC, LMX1B, LNPEP, LPAR1, LPAR2, LRP2BP, LRP8, LRRK2, LSAMP, LTA4H, LTF, LY75, LY96, MACROD1, MAGED1, MAN2B2, MAOA, MAOB, MARCO, MAT1A, MBNL3, ME3, MFGE8, MFSD6, MGAT4C, MGLL, MICU1, MLH1, MMP2, MMP7, MMUT, MOGAT2, MRC1, MRM2, MRPS11, MRPS35, MX1, MX2, MYBL2, MYH1, MYO18A, MYO7A, MYOCD, MYRIP, NANS, NCF2, NDUFA6, NFATC1, NFATC2, NGB, NKAP, NLRX1, NPC1, NPC2, NR3C1, NR5A2, NR6A1, NSF, OAT, OCA2, ODF2, ODF4, OGT, OTC, P2RY4, PALM2AKAP2, PAQR6, PARM1, PARVG, PCBP2, PCCB, PCK2, PDZD11, PDZK1IP1, PEAK1, PEBP4, PEX3, PFKFB1, PFN1, PGM1, PHACTR3, PHC1, PHEX, PHKG2, PHOSPHO2, PIGU, PIH1D1, PIK3C3, PIP4K2A, PITPNC1, PIWIL2, PKIG, PLA2G1B, PLA2G2F, PLA2G7, PLAAT3, PLEKHB1, PLEKHD1, PLG, PLPPR5, PLTP, PNLIPRP2, PNMT, PNPLA4, POFUT1, PPARA, PPIL6, PPP2R2B, PPP3CA, PPP6C, PPT2, PQBP1, PRAF2, PRDX6, PRKAR2A, PRKCSH, PRKG1, PRKN, PROP1, PRPF19, PRPS2, PRR5, PSEN1, PSMB7, PSMG1, PSPH, PTER, PYURF, QDPR, QKI, RAB10, RAB17, RAB22A, RAB27A, RAB33A, RAB3A, RAB5C, RAB9A, RABEPK, RAD54L, RAI14, RAMP1, RAMP3, RBM25, RBM3, RCSD1, RGS16, RGS18, RIGI, RIOK1, RPA2, RPIA, RPL13, RPL22, RPL26, RPL7L1, RPN1, RPS23, RTN1, RYR1, S100G, SAG, SAR1B, SARDH, SBDS, SCARB1, SCARB2, SCD5, SCIN, SDC1, SEC23B, SEC24A, SEC61B, SELENOI, SELENOO, SERPINB6, SERPING1, SET, SGCB, SGCZ, SH3BGR, SIRT2, SLC10A7, SLC15A1, SLC25A25, SLC25A51, SLC26A11, SLC26A3, SLC30A7, SLC34A2, SLC35H1, SLC38A5, SLC3A1, SLC4A4, SLC7A1, SLC9A1, SLC9A2, SLCO2A1, SMYD3, SNCA, SPATA17, SPATA2L, SPATA3, SPATA7, SPATS2L, SPIN1, SPNS1, SPRYD7, ST3GAL3, ST3GAL4, STAMBPL1, STARD3, STAT2, STAT3, STC1, STIM1, STXBP6, SULT4A1, SUMF1, SYAP1, SYCE3, SYN1, SYNGR1, SYNJ2BP, TACC2, TBC1D10B, TBXAS1, TCEA1, TCP1, TGFA, TGFBR3, THRA, TIGD4, TIMP1, TJP2, TLR3, TMEM101, TMEM59L, TMEM63A, TMTC4, TNC, TNNC2, TNNI1, TOMM34, TP53, TRMT10A, TRPC4, TRPM2, TRPV4, TSPO, TXNDC15, UBAP1, UBE2L6, UCHL5, UNC5B, UROS, UXS1, VCL, VDR, VMO1, VPS4A, VTN, WASF2, WDR45, WIPF2, WT1, XPNPEP2, ZAN, ZBTB38, ZC3HAV1, ZCCHC9, ZFP64, ZFPM2, ZNHIT6

Column: 40104_2019_316_MOESM5_ESM.xlsx-TH_vs_TL-Unnamed_12
Caption: 1286 DMRs, respectively, which revealed the effects of hypoxia on DNA methylation (Additional file **5**)  DMRs and DMGs in the four groups of pigs. (XLSX 3191 kb)
Genes (170): ABCG2, ABR, ACSL3, ACVR1B, ADAMTS1, ADIPOQ, AFG2A, ALG5, AMBP, AMZ1, ANGPT2, ANPEP, APOA2, ARPC1A, ATG10, ATG2B, ATM, ATP2A1, ATP6V1C1, ATP6V1H, AUTS2, B4GALNT2, B4GALT7, BAZ1A, BMPR1B, BPHL, BRCC3, C6, C8A, CAMK1D, CAPZB, CASP10, CBR3, CCDC59, CCL17, CD38, CDIPT, CHUK, CIMAP1A, CLMN, CPEB2, CPQ, CRAT, CRYZL1, CSK, CXCL14, CYB5B, DCLRE1C, DIS3L2, DLGAP2, DMD, DPYD, DRD2, DTNBP1, EDNRB, EFNB2, EGFL8, EIPR1, ELF5, ENG, ERG, FDFT1, FOXN3, FOXP3, FTSJ1, FXYD3, FYCO1, GALC, GALNT16, GDI2, GET1, GLP1R, GLP2R, GLUL, GNB3, GNPDA1, GPR39, HABP2, HADH, HCRTR2, HDAC3, HTR4, IDH3B, IFRD1, ITGA2B, ITGAL, ITIH2, KCNG1, KCNK13, KCNMA1, KIF22, LEP, LIPC, LRRK2, LY75, MAOA, MAOB, MAP2K1, ME3, MICU1, MLH1, MSH2, MYH1, NDUFA6, NFATC1, NR5A2, OCA2, ODF2, PARVG, PEBP4, PGR, PHC1, PHGDH, PIWIL2, PLA2G1B, PLEKHD1, PNPLA4, PPP3CA, PPP6C, PQBP1, PRKAR2A, PRKN, PRL, PROX1, PRPF19, PSMA7, PSMC1, PSMC5, RAMP3, RCSD1, RGL2, RXRG, SAR1B, SCCPDH, SCD, SCD5, SCTR, SDC4, SET, SHH, SLC24A2, SLC3A1, SLC5A10, SMAP2, SMYD3, SOCS5, SPAG6, SPIN1, ST3GAL3, STAT2, STIM1, STN1, STXBP6, SYAP1, SYCE3, TCP1, TIGD4, TIMP2, TJP2, TMEM61, TMTC4, TPRKB, TSPAN12, UCHL5, UROD, UROS, VCAN, VDR, VPS45, ZNHIT6

Column: 40104_2019_316_MOESM5_ESM.xlsx-YH_vs_YL-Unnamed_12
Caption: 1286 DMRs, respectively, which revealed the effects of hypoxia on DNA methylation (Additional file **5**)  DMRs and DMGs in the four groups of pigs. (XLSX 3191 kb)
Genes (84): ADGRF1, ADSL, AFG2A, APP, ARPC3, ATM, ATP9A, BTBD9, CCL20, CD38, CDH13, CLMN, COMT, CP, DDX46, DKK3, DLGAP2, DMBT1, DMP1, DPYD, EPHX2, ERG, FBXL4, FGFR2, FOXN3, GSTA2, GSTA4, GUCY2C, HMGCR, HPCAL4, HPX, HSD17B4, IFRD1, INHA, INHBA, INSIG1, ITGB1, IVD, KCNIP1, KCTD1, LEP, ME3, MED28, MRC1, MRM2, MRPL2, MTRF1, MYH1, MYOCD, NANS, NCF2, NFATC2, NPC1, NSF, PAMR1, PCED1A, PDK1, PEAK1, PFN1, PITPNC1, PPP1CB, PPP2R2B, PRKN, PSEN2, PTER, RCAN1, RPN1, RPN2, SEC23B, SEPHS2, SMYD2, SMYD3, SNRPE, SOCS2, SPATA17, SPATS2L, SRPK1, STAT2, TATDN1, TXNRD1, VCL, VLDLR, YDJC, ZFPM2

Column: 40104_2019_316_MOESM2_ESM.xlsx-Sheet1-Unnamed_1
Caption: used as an internal control. The primers for HPRT and the five DMGs (BCKDHB, EPHX**2**)  Primers for qPCR. (XLSX 11 kb)
Genes (6): BCKDHB, EPHX2, GOT2, HPRT1, RXRG, UBD
